Paper: PMC4539002
Source: Rummagene, which extracts columns of genes from supplementary tables. Genes are given as human symbols even where the study used another organism, and not in the table's order.

Column: v1.xml-Table_1-Gene
Genes (23): DNAJC13, SIL1, SNCA, DNAJC19, HSPD1, HSPA9, CRYAA, DNAJC6, CRYAB, HSPB8, UBQLN2, UBE3A, SQSTM1, SOD1, DNAJB6, P4HB, SACS, HSPA8, PSMB8, DNAJB2, HSPB1, VCP, ATXN3

Column: v1.xml-Table_1-Protein
Genes (12): HSPD1, SOD1, DNAJB2, HSPB8, DNAJC19, DNAJB6, DNAJC13, HSPA8, SIL1, UBE3A, VCP, PSMB8
